Paper: PMC7195444
Gene lists read by software from the paper's tables and supplementary files (Rummagene). Names were converted to human gene symbols, whatever the organism studied; row order is not kept.

Column: NIHMS1574784-supplement-3.xlsx-ChIP-seq-Unnamed_1
Caption: sequencing datasets, covering 218 factors in 85 human cell lines and tissues (Figure 2A; **Table S2**)
Genes (187): ARID3A ARNT ATF1 ATF2 ATF3 BACH1 BATF BCL11A BCL3 BCLAF1 BDP1 BHLHE40 BRCA1 BRF1 BRF2 CBX1 CBX3 CBX5 CCNT2 CEBPB CEBPD CEBPZ CHD1 CHD2 CREB1 CREM CTBP1 CTBP2 CTCF CTCFL DDX20 DEAF1 DEK DPF2 E2F1 E2F4 E2F6 EBF1 EED EGR1 ELF1 ELK1 ELK4 EP300 ESR1 ESRRA ETS1 ETV6 EZH2 FOS FOSL1 FOSL2 FOXA1 FOXA2 FOXK2 FOXM1 FOXP2 GABPA GATA1 GATA2 GATA3 GATA4 GTF2B GTF2F1 GTF3C2 HCFC1 HDAC1 HDAC2 HDAC6 HMBOX1 HMGN3 HNF4A HNF4G HSF1 IKZF1 IRF1 IRF3 IRF4 JUN JUNB JUND KDM4B KDM5A KDM5B MAFF MAFK MAX MAZ MBD4 MEF2A MEF2C MITF MTA3 MXI1 MYBL2 MYC MYNN NANOG NFATC1 NFE2 NFIC NFYA NFYB NR2C2 NR2F2 NR3C1 NRF1 PAX5 PBX3 PHF8 PML POLR2A POLR3A POLR3G POU2F2 POU5F1 PPARGC1A PRDM1 RAD21 RBBP5 RCOR1 RELA REST RFX5 RNF2 RUNX1 RUNX3 RXRA SAP30 SETDB1 SIN3A SIN3B SIRT6 SIX5 SMAD5 SMARCA4 SMARCB1 SMARCC1 SMARCC2 SMC3 SP1 SP2 SP4 SPI1 SREBF1 SREBF2 SRF STAT1 STAT2 STAT3 STAT5A SUPT20H SUZ12 TAF1 TAF7 TAL1 TARDBP TBL1XR1 TBP TCF12 TCF3 TCF7 TCF7L2 TEAD4 TFAP4 TFDP1 THAP1 TRIM28 UBTF USF1 USF2 WRNIP1 YY1 ZBED1 ZBTB11 ZBTB33 ZBTB7A ZEB1 ZHX2 ZKSCAN1 ZNF143 ZNF217 ZNF24 ZNF263 ZNF274 ZNF84 ZZZ3
